Paper: PMC9062482 (part 1 of 5)
Source: Rummagene, which extracts columns of genes from supplementary tables. Genes are given as human symbols even where the study used another organism, and not in the table's order.

Column: mmc4.xlsx-DEGs_KO1vsWT-GeneSymbol
Caption: Supplemental Table S4
Genes (653): ABCA8, ABCD1, ABLIM3, ACADL, ACAN, ACE2, ACOXL, ACSL6, ACSS1, ACTL8, ACVRL1, ADAM12, ADAM8, ADAMTS16, ADAMTS18, ADAMTS5, ADCYAP1R1, ADGRB1, ADGRF3, ADHFE1, ADM2, AFF2, AIFM2, AK5, ALKAL1, ALOX15B, ALPK3, ALPL, ANGPTL6, ANKRD1, ANO4, ANTXR2, ANXA1, ANXA3, AOX1, APOBEC3G, APOLD1, AR, ARSJ, ARSL, ARTN, ASPHD2, ASRGL1, ASTN1, ATOH1, ATP2B3, B3GNT3, B3GNT8, BAAT, BASP1, BHLHA15, BHLHE22, BHLHE41, BRSK2, BST1, BTNL9, C16orf86, C1orf162, C1orf167, C2CD4C, C3, C3orf18, C6orf132, C6orf47, C9orf43, CACNG6, CALCB, CALCOCO1, CALY, CAMKV, CBLN1, CBS, CBX5, CCDC17, CCDC181, CCDC80, CCND1, CCND2, CDC73, CDH12, CDH20, CDH7, CDHR1, CDKN2B, CELF4, CEMIP, CERKL, CFAP206, CFAP251, CFAP74, CFI, CHAC1, CHODL, CHRDL1, CHRM3, CHRNA4, CHRNB4, CHST4, CIART, CITED1, CLCNKB, CLDN3, CLDN4, CLDN7, CLEC18B, CLIC5, CLSTN2, CLVS2, CNKSR2, CNPY3-GNMT, COL11A1, COL12A1, COL14A1, COL24A1, COL9A2, COMP, CPA4, CPAMD8, CPEB1, CPNE7, CRABP2, CRACR2A, CRIP3, CSAG1, CSMD3, CTSH, CTSZ, CUBN, CXCL12, CXCL2, CXCL5, CYB5R2, CYP4X1, CYP7B1, CYRIA, DAB1, DACH2, DHRS2, DHRS3, DLGAP1, DMGDH, DMRT3, DNAI4, DNAJC15, DNAJC22, DOK5, DPP4, DPPA2, DPYD, DPYSL3, DRD4, DTX4, EEF1A2, EFHB, EFNA3, EGF, EHBP1L1, EIF4EBP3, EMILIN3, EMX1, EN1, ENHO, ENPEP, ENTPD8, EPHA5, EPHA8, EPPK1, EPSTI1, ESRRB, ESRRG, FAM110C, FAM131B, FAM133A, FAM163A, FAM20C, FAM78A, FBLN2, FBN1, FBXL7, FBXW8, FCMR, FERMT1, FGD3, FGF12, FGF13, FGF19, FGFBP1, FILIP1L, FLI1, FLOT1, FLRT2, FLT3, FMN1, FOLH1, FOXA3, FOXB1, FOXD4L1, FOXD4L3, FOXD4L4, FOXD4L6, FREM1, FSCN1, FSTL5, FUT1, FUT9, FZD10, GABRA2, GABRA3, GAL3ST1, GALNT14, GALNT8, GALNTL6, GAP43, GARIN1A, GATA5, GCM2, GDNF, GFAP, GFPT2, GJB7, GLB1L3, GNAO1, GOLGA8R, GOLT1A, GPM6A, GPR19, GPR3, GPR37, GPR50, GPR85, GREM2, GRID2, GRIN3B, GRIP2, GRM3, GTSF1, GYPC, H3C6, HAAO, HAND1, HCN1, HFE, HHIP, HIF3A, HLA-DQA1, HLA-DRB5, HLF, HMCN1, HOGA1, HOXC11, HOXC12, HRK, HSD17B14, HTR6, ICAM4, IDNK, IFIH1, IFITM2, IFITM3, IGFBP7, IGFBPL1, IKZF2, IL18R1, INSC, INSM2, INTS13, IQCN, IRF6, ITGA10, ITGA4, ITGA8, ITGB3, ITIH5, JAKMIP1, JAKMIP2, JDP2, KCNA3, KCNA4, KCNA6, KCND1, KCND2, KCNG1, KCNJ12, KCNK2, KCNK6, KCNN1, KCNQ2, KCNV1, KCTD8, KDF1, KHDRBS2, KIF17, KLF2, KLF8, KLHL35, KLHL4, KLK7, KLK8, KLRG1, KLRG2, LAMA3, LAMA4, LCP1, LENG9, LGALS1, LGI2, LHX1, LINGO2, LIPG, LKAAEAR1, LMO3, LOX, LPAR6, LPL, LRAT, LRATD2, LRFN5, LRMDA, LRP1B, LRRC37A3, LRRC7, LRRTM2, LSAMP, LTBR, MAGEA1, MAGEA10, MAGEA12, MAGEB6, MAGEC2, MAGEE1, MAP2, MAP6, MAP7D2, MAPK13, MARVELD2, MATN2, MEGF10, MEI4, MESP1, METRNL, MFAP2, MGST1, MIXL1, MKRN3, MLH1, MPPED1, MPZL2, MRAP2, MRO, MS4A15, MSC, MSH4, MST1R, MT1F, MTMR11, MUC15, MVP, MYH13, MYH15, MYO15A, MYO1A, MYO7A, MYRFL, MYRIP, NAAA, NALCN, NAP1L2, NCALD, NCKAP5, NEGR1, NFASC, NFATC2, NHLH2, NHLRC4, NKAIN2, NKAIN3, NKX2-4, NLRP1, NMUR1, NOD2, NOS2, NOVA2, NOX4, NPAS3, NPFFR2, NPR2, NPTX2, NPY1R, NPY5R, NR0B1, NRG2, NRK, NRXN1, NUPR1, NXPH2, ONECUT1, OR2W3, OR8G5, ORAI3, OVOL2, P2RX4, P2RX5, P3H3, P4HA3, PAGE5, PAMR1, PARP9, PAX1, PAX2, PAX7, PCDH1, PCDH11X, PCDH19, PCDHGB2, PCDHGB5, PCYT1B, PDE1B, PDGFRB, PDZK1, PER3, PGCKA1, PGR, PHACTR1, PHEX, PHOSPHO1, PIANP, PIEZO2, PLA2G4A, PLA2G4B, PLD1, PLK5, PLP2, PLPP4, PLPP7, PLPPR4, PLPPR5, PNMA3, POPDC2, POU3F3, PPP1R16B, PPP1R1C, PPP2R2C, PRDM9, PRELID2, PREX2, PRKCB, PRPH, PRR16, PRR29, PRRX1, PRUNE2, PSG4, PTCHD1, PTCHD4, PTGES, PTGFR, PTN, PTPRB, PTPRO, PTPRZ1, PTX3, PXDC1, PXDN, QRFPR, RAB32, RAB38, RAB3C, RAB6C, RAB6D, RAET1G, RAG1, RAPGEF3, RASL10B, RASL11A, RASSF9, RBM24, RBMS3, RDH5, REEP2, RELL2, RENBP, RERG, RFPL2, RGS16, RGS17, RGS4, RGS7, RGS7BP, RIMS4, RINL, RIOX1, RIPPLY2, RIPPLY3, RNF175, ROPN1L, RORB, RPP25, RPRML, RPSA2, RSPH1, RSPH14, RUNX1T1, SACK1B, SACK1E, SAMD5, SAMD9, SARDH, SCAMP5, SCIN, SCN2A, SCN2B, SCN5A, SCN9A, SDSL, SELPLG, SEMA3C, SETMAR, SEZ6L2, SFRP1, SFRP2, SGCZ, SH2D3A, SH3YL1, SHANK2, SHC2, SHD, SHISA3, SLC10A4, SLC12A8, SLC16A2, SLC16A7, SLC22A31, SLC35F1, SLC35F3, SLC49A3, SLC6A11, SLC6A4, SLC7A11, SLC7A3, SLC9A2, SLCO3A1, SLCO4A1, SLITRK1, SLITRK3, SNAI1, SNCAIP, SNCB, SNX5, SOX21, SOX3, SPINT2, SPOCK1, SPOCK3, SPRR2F, SPTBN5, SSPN, ST6GALNAC5, ST8SIA4, ST8SIA5, STAC, STAC3, STARD5, STAT6, STING1, STK31, STMN3, STXBP5L, SULF1, SULT2A1, SYCE3, SYN3, SYNC, SYNE4, SYNJ2BP-COX16, SYT12, SYT13, SYT14, SYT5, SYT6, TAFA4, TCL1B, TDRD5, TENM1, TENM2, TFPI, TGFB2, THSD7A, TLE6, TLL1, TLR5, TLX2, TMBIM1, TMEFF2, TMEM108, TMEM132E, TMEM145, TMEM154, TMEM178B, TMEM200B, TMEM207, TMEM229A, TMEM255A, TMEM35A, TMPRSS13, TNFRSF9, TOX3, TP53INP1, TP53TG3D, TPK1, TRHDE, TRIB2, TRIM17, TRIM38, TRIM58, TRPA1, TRPC7, TRPM6, TRPV4, TSPAN7, TSPEAR, TTPA, TUBB8B, TWIST2, TXLNB, UGT2B4, UNC13A, UNCX, VAMP5, VAMP8, VCX, VEGFC, VGLL2, VSNL1, VWA2, VWCE, VXN, WDR72, WDR97, XDH, XKR5, ZDHHC22, ZFP82, ZIC3, ZNF257, ZNF334, ZNF347, ZNF492, ZNF506, ZNF544, ZNF572, ZNF682, ZNF718, ZNF804A

Column: mmc4.xlsx-DEGs_KO2vsWT-GeneSymbol
Caption: Supplemental Table S4
Genes (513): ABCA8, ABCD1, ACKR2, ACP3, ACSL5, ACSL6, ACVRL1, ADAM12, ADAMTS16, ADAMTS18, ADAMTS5, ADAMTSL1, ADCYAP1R1, ADGRB1, ADGRF5, ADM, ADM2, AIF1, ALPK3, ANGPT1, ANO4, ANPEP, ANXA8, APCDD1, APOA1, APOBEC3G, AR, ARHGEF28, ARMCX4, ARSJ, ASPG, ATOH8, ATP8B4, AVPR1A, B3GALT1, B3GAT1, B3GNT7, B4GALNT4, BARX1, BCL11B, BEND5, BEX5, BICC1, BICDL2, BMP2, BRME1, BRSK2, C1orf162, C3, C5, CA8, CACNA1A, CACNA1B, CALCB, CALML6, CCDC160, CCDC68, CCDC92B, CD14, CD1D, CD36, CD79A, CDA, CDH11, CDH18, CDK15, CEBPE, CELF4, CFAP46, CHI3L1, CHL1, CHST8, CILP2, CLCN4, CLSTN2, CMKLR2, CNKSR2, CNN1, CNR1, COL11A1, COL12A1, COL13A1, COL14A1, COL2A1, COL4A5, COL4A6, COL6A6, COL9A3, CORO2B, CR1L, CRACR2A, CRIP3, CRLF1, CSAG1, CSAG3, CST7, CTAG2, CTSG, CXCL14, CYBA, CYP1B1, CYP4X1, CYP7B1, DCLK3, DDN, DDR2, DHRS2, DIRAS2, DMKN, DMRT3, DMRTA1, DNAH3, DNAH8, DOK6, DPP4, DPYD, DTX4, DUSP5, DYSF, EBF2, EBLN2, EDNRB, EFNB1, EGFLAM, EIF4EBP3, ELFN1, ENPP2, ENTREP1, EPAS1, EPHB6, ESPNL, FAM124B, FAM133A, FAM78A, FAM78B, FANCF, FBN3, FBXL7, FEV, FGA, FGF13, FGF18, FIBIN, FLI1, FLRT2, FMN1, FOXD4L3, FOXQ1, FREM1, FUT9, FXYD6, FZD10, GABRA2, GABRA3, GABRB1, GABRQ, GABRR1, GADD45G, GALNT14, GAP43, GASK1A, GBGT1, GDF6, GJA5, GJB7, GNA15, GPR84, GREM2, GRIK2, GSPT2, GTSF1, H1-2, H2AC6, H2BC12L, H2BC15, H2BC21, H2BC5, H3C6, HAPLN4, HCN1, HES7, HHAT, HLA-DQA1, HLA-DRB5, HOXC12, HOXD1, HOXD12, HR, HSF2BP, HTR7, IFIH1, IGFBP3, IGSF1, IGSF21, IKZF1, IL18, IL18R1, IL4I1, INPP5D, IRAG1, IRF6, ITGA11, ITGA4, ITIH5, ITM2A, JAKMIP1, JPH3, KCNA3, KCNA4, KCNA6, KCNB2, KCNK2, KCNN4, KCNV1, KCTD8, KHDRBS2, KIF19, KIF26B, KLHDC8A, KLHDC9, KLHL35, KLK2, KLK7, KLK8, KRT8, KSR2, L1CAM, LAT2, LCP1, LCP2, LDHD, LGALS12, LGR6, LHX1, LHX9, LINGO2, LMCD1, LMO3, LPAR6, LRFN5, LRRC61, LRRC7, LRRC73, LRRIQ3, LTBR, LUM, LXN, MAFA, MAFB, MAGEA1, MAGEA10, MAGEA12, MAGEA3, MAGEA6, MAGEA8, MAGEC2, MAGEH1, MAOA, MAPK13, MARVELD3, MEIOSIN, MID1, MID2, MKRN3, MLPH, MN1, MPO, MPPED1, MS4A15, MSH4, MYO18B, MYO7A, MYOM2, MYRIP, NAP1L2, NAP1L3, NAV3, NECAB2, NEDD9, NEFM, NEGR1, NHLRC4, NKAIN3, NKPD1, NKX2-1, NKX2-2, NPAS3, NPFFR2, NPR2, NPY, NR0B1, NR2E1, NRK, NRXN1, NT5E, NTNG2, NXF3, NXPH4, ONECUT3, OPRD1, OR11H7, OSBPL7, OTP, OXCT1, PALMD, PAMR1, PAX1, PAX2, PAX7, PCDH1, PCDH11X, PCDH19, PCDHB8, PCDHGC4, PCP2, PDE1C, PDGFA, PDGFD, PGF, PLAC1, PLAT, PLEK, PLEKHA6, PLP2, PLPPR5, PLXNA2, PLXNA4, PNMA3, POU6F2, PPP1R1C, PPP2R2C, PRAC2, PRDM16, PRDM8, PRG2, PRKCB, PROX1, PRPH, PRR16, PSG4, PSMD5, PTCHD4, PTGES3L, PTGFR, PTGIS, PTGR1, PTH1R, PTPN7, PTPRE, PTPRN2, PTPRO, PYY, RAB27B, RAB39A, RAB3C, RAB44, RABGGTB, RAI2, RALYL, RASAL1, RASL10A, RAX, RBM24, RBP1, RBP4, RCAN2, RDH12, RENBP, RGS7BP, RHEX, RHOF, RIMS1, RIOX1, RIPOR2, RNASE2, RNF175, RPL22L1, RPP25, RSPO2, RTN4RL1, S1PR1, SAGE1, SAMD12, SCN1B, SECTM1, SELL, SERTAD4, SEZ6L, SFRP1, SFRP2, SGCZ, SHC2, SHISA2, SHISA4, SHROOM2, SHROOM4, SLC11A1, SLC16A14, SLC16A3, SLC16A7, SLC17A9, SLC30A10, SLC30A2, SLC30A3, SLC37A1, SLC43A3, SLC5A12, SLC6A11, SLC6A4, SLC7A11, SLC8A3, SLFN11, SLFN13, SMC1B, SNCAIP, SNCG, SNX20, SNX32, SOWAHC, SOX21, SOX3, SP110, SP140L, SPN, SPNS3, SPTBN5, SRGN, SRL, ST8SIA6, STAP2, STK31, STXBP5L, SUCNR1, SULT4A1, SYNDIG1, SYT13, SYT5, TAFA4, TBC1D10C, TCEAL3, TCEAL7, TCF24, TCL1B, TENM1, TEX13C, THBD, THBS2, THPO, TICAM1, TIMP4, TLX2, TMBIM1, TMC5, TMEM132E, TMEM154, TMEM187, TMEM255A, TMEM92, TMPRSS2, TNC, TNMD, TNNI3, TOX3, TP53INP2, TRIB1, TRIB2, TRIM5, TRO, TRPA1, TRPM2, TRPM6, TSPEAR, TTC36, TTPA, TUBB8B, TXLNB, TYRP1, UNCX, UTF1, VAMP8, VNN2, VSTM2B, VWA5B1, WDFY4, WDR72, WNT11, WNT5B, WNT6, WNT9A, XCL1, YBX2, ZBTB16, ZFP82, ZIK1, ZKSCAN7, ZNF233, ZNF334, ZNF365, ZNF433, ZNF467, ZNF469, ZNF506, ZNF525, ZNF544, ZNF575, ZNF595, ZNF677, ZNF682, ZNF718, ZNF808, ZNF813, ZNF83, ZNF878

Column: mmc4.xlsx-DEGs_Both_KOs-Unnamed_0
Caption: Supplemental Table S4
Genes (171): ABCA8, ABCD1, ACSL6, ACVRL1, ADAM12, ADAMTS16, ADAMTS18, ADAMTS5, ADCYAP1R1, ADGRB1, ADM2, ALPK3, ANO4, APOBEC3G, AR, ARSJ, BRSK2, C1orf162, C3, CALCB, CELF4, CLSTN2, CNKSR2, COL11A1, COL12A1, COL14A1, CRACR2A, CRIP3, CSAG1, CYP4X1, CYP7B1, DHRS2, DMRT3, DPP4, DPYD, DTX4, EIF4EBP3, FAM133A, FAM78A, FBXL7, FLI1, FLRT2, FMN1, FOXD4L3, FREM1, FUT9, FZD10, GABRA2, GABRA3, GALNT14, GAP43, GJB7, GREM2, GTSF1, H3C6, HCN1, HLA-DQA1, HLA-DRB5, HOXC12, IFIH1, IL18R1, IRF6, ITGA4, ITIH5, JAKMIP1, KCNA3, KCNA4, KCNA6, KCNK2, KCNV1, KCTD8, KHDRBS2, KLHL35, KLK7, KLK8, LCP1, LHX1, LINGO2, LMO3, LPAR6, LRFN5, LRRC7, LTBR, MAGEA1, MAGEA10, MAGEA12, MAGEC2, MAPK13, MKRN3, MPPED1, MS4A15, MSH4, MYO7A, MYRIP, NAP1L2, NEGR1, NHLRC4, NKAIN3, NPAS3, NPFFR2, NPR2, NR0B1, NRK, NRXN1, PAMR1, PAX1, PAX2, PAX7, PCDH1, PCDH11X, PCDH19, PLP2, PLPPR5, PNMA3, PPP1R1C, PPP2R2C, PRKCB, PRPH, PRR16, PSG4, PTCHD4, PTGFR, PTPRO, RAB3C, RBM24, RENBP, RGS7BP, RIOX1, RNF175, RPP25, SFRP1, SFRP2, SGCZ, SHC2, SLC16A7, SLC6A11, SLC6A4, SLC7A11, SNCAIP, SOX21, SOX3, SPTBN5, STK31, STXBP5L, SYT13, SYT5, TAFA4, TCL1B, TENM1, TLX2, TMBIM1, TMEM132E, TMEM154, TMEM255A, TOX3, TRIB2, TRPA1, TRPM6, TSPEAR, TTPA, TUBB8B, TXLNB, UNCX, VAMP8, WDR72, ZFP82, ZNF334, ZNF506, ZNF544, ZNF682, ZNF718

Column: mmc4.xlsx-Common_Upreg-Unnamed_0
Caption: Supplemental Table S4
Genes (43): ABCA8, ACVRL1, ADAM12, ADAMTS16, ADAMTS18, ADAMTS5, APOBEC3G, C1orf162, CLSTN2, COL12A1, COL14A1, CYP4X1, DHRS2, FMN1, FOXD4L3, FREM1, H3C6, HLA-DQA1, HLA-DRB5, HOXC12, IRF6, ITIH5, KLHL35, LPAR6, MYO7A, NHLRC4, NPAS3, NRK, PAMR1, PPP1R1C, PRPH, PSG4, RENBP, SNCAIP, SPTBN5, STK31, SYT5, TMEM154, TRPA1, TSPEAR, TXLNB, ZNF506, ZNF682

Column: mmc4.xlsx-Common_Downreg-Unnamed_0
Caption: Supplemental Table S4
Genes (96): ABCD1, ACSL6, ADCYAP1R1, ADGRB1, AR, ARSJ, BRSK2, CELF4, CNKSR2, COL11A1, CRACR2A, CRIP3, CSAG1, CYP7B1, DPP4, DPYD, DTX4, EIF4EBP3, FAM133A, FAM78A, FBXL7, FLRT2, FUT9, GABRA2, GALNT14, GAP43, GJB7, HCN1, IFIH1, IL18R1, ITGA4, JAKMIP1, KCNA3, KCNA4, KCNA6, KCNK2, KCNV1, KCTD8, KHDRBS2, KLK7, KLK8, LINGO2, LMO3, LRFN5, LRRC7, LTBR, MAGEA10, MAGEA12, MAGEC2, MAPK13, MPPED1, MS4A15, MYRIP, NAP1L2, NEGR1, NKAIN3, NPFFR2, NPR2, NR0B1, NRXN1, PAX1, PCDH11X, PLP2, PLPPR5, PNMA3, PPP2R2C, PRKCB, PRR16, PTCHD4, PTPRO, RAB3C, RBM24, RGS7BP, RIOX1, RNF175, RPP25, SFRP2, SGCZ, SLC16A7, SLC6A11, SOX21, SOX3, STXBP5L, SYT13, TAFA4, TCL1B, TENM1, TLX2, TMBIM1, TRIB2, TRPM6, TTPA, TUBB8B, WDR72, ZNF334, ZNF544
